Paper: PMC9514917
Source: Rummagene, which extracts columns of genes from supplementary tables. Genes are given as human symbols even where the study used another organism, and not in the table's order.

Column: CMMM2022-6302234.nxml--Description
Caption: Tfh cells, Treg cells, Th1 cells, Th2 cells, Th17 cells, and T cell exhaustion (**Table 2**)  The correlation of PLK4 and immune cell gene markers in ccRCC by GEPIANeutrophilsCD11b (ITGAM)CCR7Dendritic cellHLA-DQB1HLA-DRAHLA-DPA1BDCA-1 (CD1C)BDCA-4 (NRP1)CD11cT cell (general)CD3ECD2CD8+ T cellCD8BTAMCD68IL10MonocyteCD115 (CSF1R)M1 macrophageIRF5COX2 (PTGS2)M2 macrophageVSIG4MS4A4ANKKIR2DL3KIR2DL4KIR3DL1KIR3DL2KIR3DL3KIR2DS4TfhIL21TregCCR8STAT5BTGFβ (TGFB1)B cellCD79ATh1STAT4STAT1IFN-γ (IFNG)TNF-α (TNF)Th2STAT6STAT5AIL13Th17IL17AT cell exhaustionCTLA4LAG3TIM3 (HAVCR2)GZMB
Genes (32): CCR7 CCR8 CD2 CD3E CD68 CD79A CD8B CTLA4 GZMB HLA-DPA1 HLA-DQB1 HLA-DRA IL10 IL13 IL17A IL21 IRF5 KIR2DL3 KIR2DL4 KIR2DS4 KIR3DL1 KIR3DL2 KIR3DL3 LAG3 MS4A4A STAT1 STAT4 STAT5A STAT5B STAT6 STIM1 VSIG4
